Paper: PMC2821899
Source: Rummagene, which extracts columns of genes from supplementary tables. Genes are given as human symbols even where the study used another organism, and not in the table's order.

Column: v1.xml-Table_1-Unnamed_1
Genes (45): ACKR3, ADRB1, CABP7, CDH1, COL9A3, CPLX3, CTH, CXCR4, DENND1B, DNAJA4, ELOVL6, FGFR3, FRAS1, FXYD3, GNG8, GPD2, GUCY1A2, HBQ1, HSPA2, HYLS1, IGF2, ITPR2, LGALS7, MCOLN2, MXRA5, NKX2-2, NOL4, P2RY1, PERP, PITX2, PRL, PRRT3, RIOX2, RNF125, RORB, SCGB2A1, SLC1A3, SLC27A2, SOCS2, SOX9, SPINT2, TACSTD2, TMEM64, TRHDE, UBE2E2
